Source: Rummagene, which extracts columns of genes from supplementary tables. Genes are given as human symbols even where the study used another organism, and not in the table's order.

Genes (7): CBS DPP4 CHAC1 ALOX5 FANCD2 ALOX15 GCLC
Column: 12885_2022_9314_MOESM6_ESM.docx-0-Gene
Caption: Additional file 6

Genes (78): DUSP1 FOLR1 KRT18 TPT1 HSP90B1 C1QA PPDPF HBB AQP1 AGER SFTPA2 CD74 HLA-E MFAP4 TXNIP EGR1 TUBB ALDOA SFTPD RNASE1 CTSH TMSB4X CYP4B1 IGFBP4 PGC PABPC1 TPI1 WFDC2 CD63 HLA-DRB1 MGP HSP90AA1 A2M CST3 CAV1 HLA-DRB5 MT-ND6 KRT8 SLC34A2 FOS LDHA GAPDH IGFBP7 SFTPA1 NPC2 ATP5F1B ENO1 CTSD MUC1 LDHB MSLN C16orf89 SCGB1A1 DHCR24 HMGA1 RHOB SFTPC SUSD2 EEF1A1 SCGB3A2 PRDX5 EPAS1 C4BPA VIM CLDN18 HLA-DRA HLA-DPB1 NAPSA SFTA2 SFTPB GPX3 ZFP36 HSP90AB1 PRDX1 AQP3 RGCC GRN SLPI
Column: 12885_2022_9314_MOESM12_ESM.docx-0-ID
Caption: expression level of FANCD2 in the TCGA-LUAD cohort, which are shown in Supplementary Table **7**  Additional file 12

Genes (8): AGER KRAS STING1 BMAL1 FANCD2 CISD1 PEBP1 COPZ1
Column: 12885_2022_9314_MOESM7_ESM.docx-0-Gene
Caption: Additional file 7

Paper: PMC8889748
